Paper: PMC3457999
Source: Rummagene, which extracts columns of genes from supplementary tables. Genes are given as human symbols even where the study used another organism, and not in the table's order.

Column: pone.0046218.s002.doc-0-Gene_Symbol
Caption: miR-196b; 312 probe sets negatively correlated and 1111 probe sets positively correlated (Figure 5, **Table S2**)  Genes significantly correlated with miR-196b expression (R>0.4 or <−0.4; P<0.05). (DOC)  Click here for additional data file
Genes (1176): PAQR3 ALG10 HOXA4 UBE3D FOXP2 PPP4R3B NOTCH1 CAMKK1 HOXC9 SDHD TOMM22 BDH2 LRRC2 ZNF222 PHKB KIF9 ST13 TFDP1 GORAB CNTRL EED FBXL5 BLZF1 JARID2 C2orf76 LRTOMT DDB1 PMS2 NEFM GALNT1 UFM1 TRIP13 FDXACB1 SEC23B ELK4 LSM2 NGEF SEZ6L2 ADGRB2 ANAPC10 TMEM35A ZNF613 OTOA METTL5 ELMO2 ZSWIM1 XPR1 FBXO4 CD300LF ZNF701 NUP43 ARL6IP6 POLR1C WFDC1 ILF2 PLD2 ZNF333 CSNK2A1 LSM6 THADA CXCL5 ETHE1 NEK1 ZNF624 USP21 CDT1 HHEX SDHC SMAP2 SPAG1 SCG5 CGRRF1 ZNF224 SPACA9 EFEMP1 TEKT1 TIGD6 HOXC13 NEK11 PRAME KIFC1 CCNB2 AMER1 HDGF HEATR5A MNS1 MTNAP1 ATCAY ENKD1 NUP153 QRSL1 KIAA1958 STAC2 CFAP276 NID1 ZNF45 SHCBP1L PGRMC1 FANCF PAX9 ARX HPGDS STK4 ZNF318 DERL2 GSTM4 NDUFB11 IRAK1BP1 ZNF177 SHLD2 ZNF773 LZTS1 CDX2 HYAL3 PATL1 RAB9B FRMD4A VPS26B URB1 PROSER1 ZNF738 SCGB3A2 LMNB1 ZNF140 MFAP1 RBM23 DRC7 METTL18 MRPL9 IGSF9 PLCD3 FAM120B LPCAT1 SRSF8 AIDA NR3C1 BOLA1 ALDH9A1 LRIG3 TCOF1 RBPJL HPR CIAO2A ZNFX1 LYSMD1 ZNF560 TBCE SPEF1 TTC29 CFAP52 GJB5 STXBP5L ZNF606 SMAD5 PCNA ZNF354C SYNCRIP SCNM1 IL18R1 GSTM1 KCNJ8 ZNF433 TYRO3 NDC80 TCF7 SLC25A51 MIA3 DNAI2 ZNF285 ERICH3 ZNF20 ZNF70 CFAP91 MRPL50 WDR90 DSN1 YBX2 FAM90A7 LGMN LIMD2 FASTKD2 RSPO2 TGIF2 ZUP1 PGK2 CD99L2 DNAAF10 CCDC191 SSR1 DDX19B MLXIPL TMEM14C RAP1GAP SLC25A33 ZNF79 ATN1 INTS8 DPM3 ZNF28 AMZ1 PICK1 KIF18A FAM81B POLD1 HNRNPC DONSON LRRC58 ABRAXAS1 MAPDA GORASP2 KCNJ11 ADAR ALMS1 PLGLB1 MRPS31 PPARGC1B USP6 H3C1 CCDC81 ZBTB5 UNC50 COQ2 AKR1A1 ODAD2 PHF2 HOXA11 NEURL1 ANTXR2 TP53RK PTGR2 CFAP298 RABGEF1 ZFP36L1 MXRA7 NADK2 DUSP18 CIMAP3 AFAP1L2 SPAG8 C2orf42 SLC38A3 PRRC2C ZNF791 SNX14 ESYT2 HOXA3 SNAP25 HPCAL1 PRIMPOL RPGRIP1L ATP6V0D2 CEP170B GALNT9 CHD1L PIGM CSPG4 CFAP43 RING1 LTBP1 CRTC2 MED10 PEX7 ATP2B1 NCAM2 CCDC138 RPS24 PHYHIP LRFN5 GPR17 SLC2A3 SNCA GRIN2A AJUBA DCTN6 ZNF473 ZNF229 CHRNB1 INHBB TMEM169 GON4L PIGC ASB6 CKS1B DIO3 TOP3A YTHDF1 ZNF443 FERMT2 DACH2 FFAR3 SNRPD1 RPP21 OPCML LSM5 ZNF274 PRPF3 POLD3 HP ALPG IFT74 PTPRN FASTKD5 KIF27 CDRT4 TMT1A TAF1L ZNF227 DISP1 POLR3C TCEAL7 OIP5 CHCHD5 TOMM70 IFT70A PIPOX HAUS1 IFT140 ERGIC3 UNC13C DYNC2I2 CCDC88C SLC35D4 PPIL6 POLR3H YAE1 NIPSNAP1 DESI2 ABL1 NUP133 TFF3 MIPEP DDX19A ZNF671 ACSBG1 PKDCC LIX1L PCM1 HOXA13 MYT1L LIG1 C19orf18 KDM5C CXXC1 CENPF UXT TEX14 IDH3A XPO4 SYCP2 RFX4 UFL1 ZNF232 DHX16 CBX8 KHDC4 CAMKV RIT1 ZNF488 ANAPC4 PRKCD KDM1B ARHGAP19 ZNF213 SYT14 UBE2V1 SRP9 ZMYM2 CCNB1 TAF6L TRMT2A LRIT2 DIPK1C AP5M1 RAB42 CPNE5 AZI2 DEK ZNF521 NETO2 KRTCAP3 SMC4 BMP2K P4HA1 ARSG PLSCR4 PEX11A RBPMS2 RBM8A TSLIG2 SLC2A4RG TCEAL6 OR7A17 MGA CHIC2 GATA2 HACD3 PRC1 ZNF160 TCEAL3 FANCG TGIF1 NPL MELK TDRP ADAMTSL4 KIAA0930 RANGRF CSNK2B CAND2 DMPK FMN2 FANCD2 ADRB2 AGAP2 ALG10B CHL1 ASPH LIN9 SEMA6A APH1A DARS2 BMPR1B STOML1 DNAAF4 MICU2 PTGIS MTHFSD MRS2 ZNF823 RC3H1 CDKL3 SOX1 KCNMA1 OR1L4 MAP4K3 VPS37A TRAPPC8 CHMP2B PDE5A EXO1 CDK6 RETREG2 SNRPB2 MRPL19 CDH9 IRX1 THAP2 TMEM138 HSD17B10 ASAH1 PDE4DIP KIF5C PMF1 MED13L FAM13B ANK3 TADA2A PRDM13 NUP85 COLEC11 RESF1 ALDH3A1 ELP1 TRMT112 GJA1 PRKAB2 CTNND1 ZNF350 ATP13A1 DTL RAB4A PROCA1 NELL2 PPARD GTF2A2 MCM8 TEKT4 WAC IGSF6 ODR4 MTFR2 MED1 SF3B1 ERO1B TIGD4 RFX3 POLI ANO2 NKAPD1 NMT2 ARMC3 SHANK3 PHF10 TBX5 SASS6 FBXO46 GINS2 CHRM3 ADNP ASPM PTCRA ZNF385D PUM2 CHEK1 RIMS2 DAD1 ORAI3 SLC22A3 PCOLCE2 DHX35 SOWAHA IDS TLE5 IPO9 SYPL1 C14orf132 PABIR3 YIPF3 UBAP2 CEP85L FCHO2 DPM1 PDE4A PIAS3 RSPH4A SLC40A1 UNC79 SLC37A2 HERC4 YY1AP1 BMS1 THY1 SNAP29 BBOF1 BORA ZNF500 NSL1 CNTNAP5 GFOD1 CUL4B XRCC2 TAF2 ZMYND11 OSTC ZNF426 CRY1 SNAPIN TFB2M CRB1 FGF7 NME7 NOL8 CCDC142 SAC3D1 SAP130 RAB9A SHC3 PGGHG PLIN1 WNT7B GNPDA1 POU3F4 ZNF841 ASIC2 PPP2R5A CCDC121 ARL8A URB2 RACGAP1 THAP7 CD28 SDCCAG8 RPRD1B C20orf96 HERC5 B3GALNT2 DMD OLFM1 STX6 ZNF615 ABCB10 RO60 DIS3 CNEP1R1 NCAPD2 ARHGAP11A KSR2 TPR ZNF8 CDC14B ATP1A4 RRP15 CETN3 VPS37B RFXAP TLE2 MTA2 TAF1A TOR1AIP1 ZNF404 ACSL4 PSMB3 CLK2 C7orf57 POFUT3 GLIS3 MGAT3 PDE8B DIDO1 DYNC2LI1 CDO1 LGR4 MCTP1 LCMT2 ARID5B MTPAP SURF6 RPS5 SCG2 PLEKHA7 PDE3A CBY1 TFAP2B CCDC120 LYPLA1 CDCA2 LCA5 GM2A PCDHGB4 ZFP37 PRSS54 CDC14C CASP8AP2 PDIA5 KCNK10 ZBED8 PHF20 MAFK TAFA1 ZNF549 CEP128 PBX1 ECT2 NTNG1 SCYL1 ZNF547 TNNT1 FOXJ1 CYP2C19 MICAL3 CHML IFT88 LAMTOR3 DDAH1 MTX1 PRKD3 LRATD1 ITPKB NUF2 METTL14 EFHD2 ZNF132 ZNF77 PDCL BAG2 RHBDD3 MMS22L H3-3A SEC24B RALYL TCEAL5 CACNG8 SHPRH CCDC146 MTRES1 ZNF564 ZNF879 FOXL2 LRRC39 PIGO SLC7A14 SLC30A1 TSPAN16 SPMIP6 TIGD1 EFHC1 KIF14 BUB1B KIFC3 GPR137B ADGRB1 NEIL3 SLC16A6 TIMM29 RBM22 EVI5 EP300 ATP1A1 ADRA1B METTL9 PARP1 ZMYM6 PALB2 ZNF557 HOXA9 FAM149A PLA2G7 TAF4 SFXN1 CARD8 RPS10 IRF2BP2 SP5 TAF1 PI4KB SEC63 ZNF395 ANKH PLA2G4C UNC13A VPS72 TMEM81 PSMA7 TCEAL8 GPS2 FBXO28 XAGE2 ZCCHC10 C1QL2 FBXO30 LIPT1 TMEM131 UTP15 CFAP126 ZNF112 SCAF8 NSD2 FAM135A C2CD3 BEGAIN XPO5 ITGA6 ZNF256 P4HTM SLC4A3 COP1 CD36 ZNF365 CD99 METTL15 ZBTB14 PLAAT1 MAP10 UBA6 IQCH SCYL3 TRMT10B PEX19 RNFT1 TMEM11 TTC27 RNF111 SLC38A1 INTS2 FHIP2B C1orf35 TLL1 TAB2 RBBP9 SNAPC1 ERCC6L CMSS1 TSHZ3 CAPN13 CTSW NFIA AKR7L TTC13 TMEM254 CRACDL PPFIBP1 ZNF432 SEMA3E BUB1 PCDH18 H2AZ2 LCOR CHRD ANXA2R PARD6B STMN2 RFX6 CYCS RUNX3 SHISAL1 DDX59 DUSP12 ANKRD26 PPP2R2C DDX46 CCDC190 ZNF430 ZFX KCNK1 SPATA33 MAGOHB SYNRG POU3F2 ERAL1 DRC9 TRDMT1 CEND1 SKA2 MRPL24 ENTPD3 CASP2 DTWD1 SLC25A30 ZNF420 CRYBB1 CCDC40 CYP4F2 WDHD1 GK ARK2N ZNF582 KCNH2 PRKCZ PPP2R3C FGF17 CENPL ZNF41 FANCI DCP1B CDKAL1 HSPE1 KIAA0586 TATDN1 SWT1 MTHFD2L TAMALIN TMEM33 PLK1 CFAP144 GRB10 HES1 UBL5 MPND ZNF235 POU4F1 DDX52 MECOM DNAH8 HOXA2 LGALSL MUS81 CDC42BPG CNOT11 PEBP4 CHCHD1 KAT6A SNRPG SERPINI2 TEKT2 ELP2 SAMD14 ARMCX3 SNX5 ANOS1 BLOC1S5 ACVR1C FIP1L1 REV1 ZNF616 ATRN UBXN11 DLK1 KCNJ5 RNF5 SMC2 KCNMB2 KLHL36 BRK1 TMCO1 C1orf56 SRRT ZNF136 ZNF226 PLA2G4A MCM3 DNAJC18 TRNT1 EGR3 ZNF408 CTDSPL2 ZBTB41 TICRR P2RX2 CNIH4 PCBD2 CHD8 SLX4 ZNF223 PAGR1 PEX12 ATG101 CCDC12 COX20 SIMC1 PRPSAP1 SREK1IP1 NCKAP5L RLN2 CIART MAD2L1 ERMARD SDR16C5 CHERP SNRPE LPIN1 CXADR CENPA MCMBP EIF3C TBC1D32 DOK4 RAB5C ACSL3 MLF1 CCDC184 HMGB2 INTS14 NCBP1 TIPRL FOXA1 GPR26 CHTOP SDR39U1 TSEN15 SYNPO MTR ELL2 SMC1A GEMIN8 RIBC1 ACOX1 ODAD4 KIF4A NRXN3 POU2AF3 OGFOD1 RNF112 SLC41A1 HAUS6 RBM12B ROCK1 ESCO2 DNTTIP1 RIT2 HOXA7 ZBTB39 HEPACAM KPNA5 SEMA4G RABEPK ZNF253 MGME1 SUV39H1 PADI4 DRC3 SPATA24 HNRNPF TOP2A ZNF180 ZNF234 ENPP3 CDC73 TGFBR3 DIPK2A ERCC4 PCDH10 NPTX2 TRIM39 NUP50 ZNF559 BEX3 HOXA10 LYRM2 WDR26 TTLL4 ANKHD1 CABYR GZF1 PCGF6 LAMTOR2 EFCAB14 RREB1 NEURL1B GPRASP1 POGZ C8orf58 ABITRAM DLG3 KHDRBS1 RIMOC1 METTL13 MRPS14 KRTCAP2 RAD51AP1 DIO2 MAP3K10 PCDH20 AGBL3 TMEM130 TMEM223 DCXR JTB SMARCA5 PPP1R14C S100PBP YPEL4 CBX6 CRNKL1 DNAI7 GSTM2 RNF138 KATNA1 UBXN2A BRCA2 CNOT1 NIN CPLX2 TDP2 SPIN3 SPA17 ASPHD1 PPP1R13L TMEM67 USP37 TFAP2E BCL2L12 TDRD3 NELFE MORN5 SMIM12 CEP162 CWC25 SMAD4 NUP54 VSNL1 MAP3K19 FIRRM LYSET RAE1 SOX9 PARP16 ZNF135 HSCB MITD1 MRTFB ARNT MCM6 ARMC8 MRPS16 COQ7 MOB4 C22orf39 GNPAT RASGEF1C RPL34 SNX27 AATF TAF1B ANP32E SH3BGRL GON7 ELP4 LGI1 XRCC1 ARL6IP4 AEBP2 CHD9 SPAG9 CDIPT WDR88 CRLS1 HPSE TTI1 EXTL1 TIMM8B WIPF2 SACK1D DDX20 TMEM231 DHRSX FAM131B LPAR3 GGPS1 WDR12 GRHL2 FSAF1 HOXB2 EFNA4 SF3A1 TET1 TMEM74B PON2 SFI1 CCDC170 ZNF254 ARMC2 SNRPC GAS1 CEP350 B3GAT1 ZBTB25 PLEKHA5 ABCC9 MANEA AAR2 ZNF124 SPG11 CSTF1 HIBCH TTC7B ACOT7 RIN2 LILRB5 GABPA BTBD7 FIZ1 CYP20A1 EPB41L4A SYCP2L GRAMD2B FOXRED2 SF3B6 ETAA1 WDR19 ANXA4 CFAP418 BCKDHB RPP38 SMIM11 PGM3 PGAM5 H2AC21 HNRNPL NUDCD2 UBA1 AMACR NPHP1 EPHB6 UNC80 GSR DDX31 CNOT3 MORF4L2 ZNF578 INTS7 IGSF21 FAIM2 PIBF1 EXT1 CDK17 ZMYM1 RNPEP AURKA ESCO1 RCOR3 MAMDC4 CDC26 ZNF551 ZC3H11A WNK3 SALL3
